Paper: PMC3528271
Gene lists read by software from the paper's tables and supplementary files (Rummagene). Names were converted to human gene symbols, whatever the organism studied; row order is not kept.

Column: viruses-04-03389.nxml--Acronym; viruses-04-03389.pdf-5-Acronym
Caption: prion pathogenesis and determined the major host upstream regulators of prion pathogenesis-associated gene expression (**Table 2**)  Major upstream regulators of genes implicated in prion pathogenesis (Table 1), as determined by Ingenuity pathway analysis IPA (Ingenuity® Systems, www.ingenuity.com)Il-4IL-12IFNγIL-10IL-2TNFIL-6CSF2
Genes (5): CSF2, IL10, IL2, IL6, TNF
